Paper: PMC10287565
Gene lists read by software from the paper's tables and supplementary files (Rummagene). Names were converted to human gene symbols, whatever the organism studied; row order is not kept.

Column: 41591_2023_2277_MOESM3_ESM.xlsx-PSA_128-Unnamed_5
Caption: Supplementary Table 7: Predicted functional features and annotations for 128 genome-wide significant (P < 5 × 10−8) index variants identified in the multi-ancestry meta-analysis of PSA levels in 95,768 men without prostate cancer
Genes (82): OTX1, TERT, KLK3, KLK15, DNAH11, JAZF1, ZBTB38, BCL11A, SMC4, EIF2S3, EMSY, HNF1B, RAI2, TXLNG, CLEC11A, ATXN1, ZNF704, CLEC16A, RPL7A, MSRB2, KLK5, FAF1, TFAP4, PLAC1, GPC3, FBXO46, SUDS3, CTBP2, MSMB, KCNN3, CIMAP1A, HMGA1, CDK5RAP1, CHD3, TP53, SALL3, BHLHE40, MMP20, FGFR2, TLR4, SMG6, HMGA2, KLK4, EEFSEC, DYSF, PHF19, MXI1, FBLN1, FUT2, SLC25A37, KLK2, DNAJC1, SLC45A3, INKA2, NKX3-1, LDAH, THADA, SLC35D2, PLCL1, TEX11, TP63, SLC6A15, ABCC4, MMP7, SIDT1, KLF8, SERPINA1, WDR11, LIPH, PPARGC1A, ST6GAL1, ODAD2, JARID2, HLA-A, SLC30A10, KLK1, CLPTM1L, POLR1C, EDA, LAMA2, SLC25A21, DNMT3A

Column: 41591_2023_2277_MOESM3_ESM.xlsx-PSA_128-Unnamed_40
Genes (11): NUDT11, APIP, CTBP2, RAB29, POU5F1B, RUVBL1, SCML2, MMP7, ZNF704, SLC7A3, SRR
